Paper: PMC9163192
Source: Rummagene, which extracts columns of genes from supplementary tables. Genes are given as human symbols even where the study used another organism, and not in the table's order.

Column: 41598_2022_12775_MOESM2_ESM.docx-2-Flow_Cytometry_Antibody
Caption: of B cells in patients included in cohort A (Supplementary Fig. 2A, Supplementary Table **3**)  Supplementary Tables
Genes (5): CD19, CD27, CD38, CR2, PTPRC
